Gene lists read by software from the paper's tables and supplementary files (Rummagene). Names were converted to human gene symbols, whatever the organism studied; row order is not kept.

Genes (12): APBB2, BDNF, CNIH3, DRD2, DRD3, DRD4, KCNC1, KCNG2, NRXN3, OPRD1, OPRM1, RGMA
Column: ijms-25-12516.nxml-Table_1-Gene

Genes (11): ADCK2, CCDC185, CLEC18A, FAM186A, METTL21A, MTUS2, NUDT7, OR2T34, PTPN12, SCUBE2, SDHAF4
Column: ijms-25-12516.nxml-Table_3-Gene

Genes (8): CYP4F12, LRFN3, NUTM2D, OR1L6, PWWP2B, RYR3, ZMIZ1, ZNF92
Column: ijms-25-12516.nxml-Table_4-Gene

Paper: PMC11641826
